Paper: PMC12688279
Source: Rummagene, which extracts columns of genes from supplementary tables. Genes are given as human symbols even where the study used another organism, and not in the table's order.

Column: fgene-16-1721716.nxml-TABLE_6-circRNA
Genes (9): COL3A1, DCN, HNRNPA2B1, EFEMP1, ANXA2, VIM, CALD1, HMGA2, FN1

Column: fgene-16-1721716.nxml-TABLE_6-circRNA_1
Genes (10): PKM, FBLN1, TGFBI, COL6A2, COL4A2, COL8A1, CTTN, KRT7, MGAT4B, LTBP3

Column: fgene-16-1721716.nxml-TABLE_7-circRNA
Genes (10): CALD1, VIM, MGAT4B, PKM, FN1, COL6A2, ANXA2, COL4A1, EFEMP2, HSP90B1

Column: fgene-16-1721716.nxml-TABLE_7-circRNA_1
Genes (9): CTTN, COL8A1, DCN, FBLN1, LTBP3, KRT7, HNRNPA2B1, HMGA2, TGFBI

Column: fgene-16-1721716.nxml-TABLE_8-circRNA
Genes (9): CALD1, COL3A1, ANXA2, EFEMP1, FBLN1, COL6A2, VIM, PKM, HNRNPA2B1

Column: fgene-16-1721716.nxml-TABLE_8-circRNA_1
Genes (10): HMGA2, DCBLD2, HSP90B1, COL4A2, CTTN, COL8A1, MGAT4B, KRT7, FN1, LTBP3

Column: fgene-16-1721716.nxml-TABLE_9-circRNA
Genes (10): FN1, COL3A1, COL4A2, EFEMP1, HMGA2, ANXA2, CALD1, HSP90B1, VIM, DCN

Column: fgene-16-1721716.nxml-TABLE_9-circRNA_1
Genes (9): PKM, CTTN, FBLN1, HNRNPA2B1, TGFBI, KRT7, COL6A2, MGAT4B, LTBP3
